Paper: PMC1524994
Gene lists read by software from the paper's tables and supplementary files (Rummagene). Names were converted to human gene symbols, whatever the organism studied; row order is not kept.

Column: 1471-2105-7-184.nxml--Unnamed_0; 1471-2105-7-184.nxml--Values_for_the_Criteria_from_Experimental_Dataset
Caption: that passed all our criteria for an effective cellular adaptation to heat shock (Table **4**)  Comparison of expression levels among the three data bases considered in this studyC1C2C3C4C5C6C7C8
Genes (6): C2 C3 C4A C5 C6 C7
